Paper: PMC11413792
Source: Rummagene, which extracts columns of genes from supplementary tables. Genes are given as human symbols even where the study used another organism, and not in the table's order.

Column: thnov14p5682s2.xlsx-Table_S6-Unnamed_8
Genes (16): CEBPA DDIT3 ETS1 IRF1 IRF2 IRF3 IRF8 IRF9 NR1D1 PAX8 PGR SPI1 STAT1 STAT2 TF TFCP2L1

Column: thnov14p5682s2.xlsx-Table_S7-Table_S7_TF-Target_network
Genes (17): CEBPA DDIT3 ETS1 IRF1 IRF2 IRF3 IRF7 IRF8 IRF9 NR1D1 PAX8 PGR SPI1 STAT1 STAT2 TF TFCP2L1
